Paper: PMC8786962
Source: Rummagene, which extracts columns of genes from supplementary tables. Genes are given as human symbols even where the study used another organism, and not in the table's order.

Column: 41598_2022_Article_5341.nxml--Gene_symbol
Caption: 57 genes suitable for our study, and included them in our next analyses (Table S**2**)  Prognostic genes obtained from LASSO Cox regression modelC3orf14UHRF2DDX26BZFP90FBXL5UBE2L3MYCCLTCARXCTNNBIP1CORTSELPLGWDR53SLC16A3MKL2SLC45A4PLD3
Genes (17): ZFP90, UBE2L3, WDR53, MRTFB, MYC, UHRF2, ARX, SLC16A3, FBXL5, CEP15, SLC45A4, CORT, CLTC, PLD3, INTS6L, SELPLG, CTNNBIP1
